Paper: PMC3167691
Source: Rummagene, which extracts columns of genes from supplementary tables. Genes are given as human symbols even where the study used another organism, and not in the table's order.

Column: v1.xml-Table-Gene
Genes (25): APC, AR, CAV1, CCND2, CD44, CDH1, CDH13, CDKN2A, DAPK1, EDNRB, EPHA7, FHIT, GSTP1, HIC1, LPL, MGMT, PITX2, PTGS2, RASSF1, RBP1, S100A2, SLC18A2, SLC5A8, TIMP3, TNFRSF10C
